Paper: PMC12408621
Gene lists read by software from the paper's tables and supplementary files (Rummagene). Names were converted to human gene symbols, whatever the organism studied; row order is not kept.

Column: fcell-13-1608248.nxml-TABLE_2-Autophagic_factors
Genes (8): ATG10 ATG16L1 ATG5 MAP1LC3A PRKN RACK1 SH3GLB1 UVRAG
